Source: Rummagene, which extracts columns of genes from supplementary tables. Genes are given as human symbols even where the study used another organism, and not in the table's order.

Genes (12): AKR1C3, AKT2, ALDH1A1, AR, EPCAM, FOLH1, HPRT1, MDK, PIK3CA, PSCA, TUBB3, VIM
Column: 12916_2022_Article_2244.nxml--Unnamed_0; 12916_2022_2244_MOESM1_ESM.docx-0-Unnamed_0
Caption: AR-V7, AKR1C3, AR, EPCAM, PSMA, MDK, and HPRT1 was significantly associated with OS (Table **2**)  Univariate analysis of overall survival in correlation with the biomarkers analyzedAR-V7Not expressedExpressedAKR1C3AKT2ALDH1AREPCAMPSMAMDKPIK3CAPSCATUBB3VIMPARPPOU5FHPRT1

Paper: PMC8805338
